Paper: PMC8236184
Gene lists read by software from the paper's tables and supplementary files (Rummagene). Names were converted to human gene symbols, whatever the organism studied; row order is not kept.

Column: 12969_2021_582_MOESM1_ESM.docx-0-Gene; 12969_2021_582_MOESM1_ESM.docx-1-Gene
Caption: First, we retrieved literature published before 20**1**  Additional file 1
Genes (11): SMAD3 FCGR2A FCGR2B FCGR3A CCR5 SMAD5 TGFBR2 FCGR3B PLA2G7 ITPKC TGFB2
